Gene lists read by software from the paper's tables and supplementary files (Rummagene). Names were converted to human gene symbols, whatever the organism studied; row order is not kept.

Genes (129): A1BG, A2M, ACTB, AFM, AGT, AHSG, ALB, AMBP, APCS, APOA1, APOA2, APOA4, APOB, APOC1, APOC2, APOC3, APOD, APOE, APOF, APOH, APOL1, APOM, ATRN, AZGP1, B2M, BTD, C1QA, C1QB, C1QC, C1R, C1RL, C1S, C2, C3, C4A, C4BPA, C4BPB, C4B_2, C5, C6, C7, C8A, C8B, C8G, C9, CD5L, CFB, CFH, CFHR1, CFHR2, CFI, CFP, CLEC3B, CLU, CNDP1, CP, CPB2, CPN1, CPN2, ECM1, F12, F13A1, F13B, F2, FBLN1, FETUB, FGA, FGB, FGG, FN1, GC, GFAP, GPLD1, GPX3, GSN, HABP2, HBA2, HBB, HBD, HP, HPR, HPX, HRG, HSD17B10, IGFALS, IGFBP3, IGL, IGLL1, IGLL5, ITIH1, ITIH2, ITIH3, ITIH4, JCHAIN, KLKB1, KNG1, LBP, LGALS3BP, LOC102723407, LPA, LRG1, LUM, MASP1, ORM1, ORM2, PGLYRP2, PLG, PON1, PPBP, PROS1, RBP4, SAA1, SAA4, SELENOP, SERPINA1, SERPINA3, SERPINA4, SERPINA6, SERPINA7, SERPINC1, SERPIND1, SERPINF1, SERPINF2, SERPING1, SLC4A1, TF, TTR, VTN, VWF
Column: ALZ-22-e71148-s005.xlsx-Table_S4-Shared_proteins_in_all_the_groups

Genes (36): ACTA2, ANO2, BCHE, C14orf132, CD44, CD9, CYBB, DCTN1, DOCK1, EZR, FBXO16, HGFAC, HLA-B, INTS10, ITGA2B, ITGB3, ITPR3, KRTDAP, MAGED4B, MYL6, NEO1, NTN5, PCYOX1, PLTP, PROC, PROZ, PRSS1, PRSS3, PSRC1, RAP1B, RBM26, RFX8, SOCS1, STOM, TGFBI, ZRANB1
Column: ALZ-22-e71148-s014.xlsx-Table_S5-Gene_Symbol

Genes (31): A1BG, ALB, APCS, APOB, APOE, APOH, C1RL, C4A, C4BPB, C5, C8A, C8G, CFHR2, CLU, CNDP1, ECM1, F13A1, F13B, FGA, FGB, FN1, GPLD1, IGFALS, LBP, LPA, PGLYRP2, SERPINA6, SERPIND1, SLC4A1, TTR, VWF
Column: ALZ-22-e71148-s003.xlsx-Table_S6-Loading_Weights_for_non-MCI_PSEN1E280A_APOE3_vs_CNT

Genes (17): ALB, APOB, APOH, C1RL, CLU, CNDP1, ECM1, F13A1, F13B, GPLD1, LBP, LPA, PGLYRP2, SERPIND1, SLC4A1, TTR, VWF
Column: ALZ-22-e71148-s012.xlsx-Table_S7_A_B-A_Corrected_log₂_fold_changes_and_FDR-adjusted_p-values

Genes (24): APCS, APOB, APOM, C2, C4BPB, C8B, CLEC3B, CNDP1, ECM1, F13A1, F13B, FBLN1, FN1, GPLD1, HABP2, ITIH3, LBP, LGALS3BP, LPA, SERPINA4, SERPIND1, SLC4A1, TTR, VWF
Column: ALZ-22-e71148-s012.xlsx-Table_S7_A_B-B_Uncorrected_log₂_fold_changes_with_the_corresponding_results_based_on_unadjusted_p-values

Genes (19): APOE, APP, ARID1A, CEBPB, HNF1A, HNF4A, IL17A, IL1B, IL2, IL6, JUN, KITLG, KLF2, NFAT5, NFE2L2, OSM, PKD1, TGFB1, TNF
Column: ALZ-22-e71148-s004.xlsx-Table_S8_A_B-A_Corrected_log₂_fold_changes_and_FDR-adjusted_p-values

Genes (18): AGT, AHR, ARID1A, CCR2, CEBPB, CTNNB1, EZH2, HNF1A, HNF4A, IGF1, IL17A, IL1B, IL6, KLF2, NFE2L2, PKD1, TGFB1, TNF
Column: ALZ-22-e71148-s004.xlsx-Table_S8_A_B-B_Uncorrected_log₂_fold_changes_with_the_corresponding_results_based_on_unadjusted_p-values

Paper: PMC12823782
